Paper: PMC10141461
Source: Rummagene, which extracts columns of genes from supplementary tables. Genes are given as human symbols even where the study used another organism, and not in the table's order.

Column: DataSheet1.DOCX-0-GABRA1
Caption: Click here for additional data file
Genes (85): PRKCE MAFK NOS1 GSTP1 GSTT1 ATP6V0A2 MAPK8 ATP6V0E1 GABRA5 GABRA3 HVCN1 ATP6V1G1 GSTA2 CYP2E1 ATP6V1B2 ATP6V1E2 NCF2 LPO GPX4 CYBA NUDT1 IDH1 GPX1 GSTA4 PRKCQ ATP6V1G2 ATP6V1D ATP6V0A1 ATP6V1C1 CDO1 SLC11A1 GSTM2 MAFG MAP2K1 ATP6V1C2 MGST2 ATP6V0C GABRA6 ATP6V0D2 ATP6V1A GABRA4 CYBB NOS2 GCLM MAP2K2 ATP6V0A4 CAT GCLC GSTZ1 GPX3 NCF4 SDS NOS3 ATOX1 GABRA2 PRDX6 ATP6V1F NFE2L2 SP1 GSTM5 ATP6V1B1 GSTA3 ATP6V0B GGT1 MGST3 SOD1 SELENOP GSTM1 MPO TCIRG1 ATP6V1G3 ATP6V1H RAC2 GSTM4 PDLIM1 GPX2 MAFF ATP6V0E2 GSR ATP6V1E1 GOT1 DUSP1 NCF1 ATP6V0D1 GSTM3
